Paper: PMC4125553
Source: Rummagene, which extracts columns of genes from supplementary tables. Genes are given as human symbols even where the study used another organism, and not in the table's order.

Column: v1.xml-Table_3-Human
Genes (28): SH2B1, MTIF3, SCD, MTCH2, PRKD1, GNPDA2, QPCTL, TUB, PTBP2, PNPLA2, FANCL, NPDC1, ZNF608, HMGCR, ETV5, LRP1B, RORC, NRXN3, GPRC5B, KCTD15, RPL27A, NUDT3, NEGR1, TFAP2B, NPC1L1, TMEM18, SEC16B, NPC1
